Paper: PMC7578429
Source: Rummagene, which extracts columns of genes from supplementary tables. Genes are given as human symbols even where the study used another organism, and not in the table's order.

Column: Table_2.xlsx-Summary-Gene; Table_2.xlsx-Mutations-Gene; Table_2.xlsx-Genes-Gene; Table_2.xlsx-Recurrence-Gene
Caption: tissues, tumor subtypes, and drugs to which these mutations are associated are reported in **Supplementary Table 2**  Click here for additional data file
Genes (19): ABL1, ALK, AR, BRAF, BTK, CTNNB1, EGFR, ESR1, FLT3, KIT, MAP2K1, MAP2K2, MET, MTOR, NRAS, PDGFRA, PIK3CA, PTEN, SMO

Column: Table_6.xlsx-Passengers-HLA-A-B-only-Gene; Table_6.xlsx-Passengers-TCGA-Gene; Table_1.xlsx-Passengers-Gene
Caption: when using all HLA haplotypes from patients taken from the TCGA dataset (46), respectively (**Supplementary Table 6**)  Click here for additional data file
Genes (867): A1CF, A2ML1, ABCA1, ABCC11, ABCC2, ABCC6, ABRA, ACADM, ACAN, ACER2, ACY3, ADAD1, ADAM2, ADAM21, ADAMTS12, ADAMTS20, ADAMTS4, ADAMTS9, ADCY4, ADCY9, ADH1A, ADRA1A, ADRB3, AFAP1, AHNAK, AHSA1, AIRE, AKAP17A, AKAP6, AKT3, ALDH3B2, ALPK2, AMZ1, ANK2, ANK3, ANKEF1, ANKK1, ANKRD30B, ANKRD30BL, ANO7, AP3D1, AP4B1, APOBEC3C, APOBR, AQP5, ARAP2, AREG, ARFGEF1, ARHGAP11B, ARHGAP25, ARHGAP36, ARHGEF12, ARHGEF17, ARHGEF37, ARHGEF5, ARID5B, ARMS2, ARSD, ART1, ASAH2, ASCL1, ASPG, ASPRV1, ASXL3, ATG4C, ATG4D, ATL1, ATP10B, ATP2A3, ATP2B3, ATP6V1B1, ATP8A2, ATXN7, AXDND1, BACH1, BCAS3, BCL6, BLK, BLTP1, BLZF1, BPIFA2, BPIFB4, BPNT1, BRPF1, BTG4, BTNL8, C17orf75, C4B, C6orf118, CABS1, CACNA1H, CACNA1S, CALCR, CAMK2B, CAPN15, CAPN6, CAPN9, CARD11, CARD6, CARTPT, CAT, CATSPER1, CATSPER4, CBLL2, CBY2, CC2D2A, CCDC124, CCDC13, CCDC138, CCDC158, CCDC39, CCDC62, CCDC63, CCDC83, CCDC87, CCDC9B, CCN5, CCNB3, CCNY, CD163, CD1C, CD84, CDC26, CDC42BPB, CDC42BPG, CDCA7, CDH10, CDH19, CDH5, CDH7, CDK5RAP2, CDX4, CEACAM4, CEBPE, CEP57L1, CER1, CFHR3, CHD7, CHGB, CHRFAM7A, CHRM2, CHRM3, CHRNB3, CHST12, CIB3, CLCNKB, CLEC18B, CLEC4C, CLEC4F, CLSTN2, CNBD1, CNGB3, CNKSR2, CNR1, CNTN3, CNTNAP3, COL18A1, COL22A1, COL4A3, COL4A5, COL6A5, COL7A1, COLQ, COMMD3, COPG1, COQ7, CPA2, CPAMD8, CPLANE2, CPLX4, CR2, CRYBA4, CST2, CT47B1, CUBN, CUTC, CWH43, CXorf65, CXorf66, CYP2A6, CYP2E1, CYP2J2, CYP4Z1, CYP8B1, DARS2, DCAF12L1, DCAF4L2, DCAF8L1, DCAF8L2, DCHS1, DCST2, DDX60, DENND1B, DHX32, DIPK1C, DKK4, DLG1, DLGAP4, DLL1, DMD, DNAH10, DNAH2, DNAJB8, DNAJC22, DNAJC3, DNHD1, DOCK5, DOCK7, DPPA4, DPYSL5, DRD1, DRD5, DSC2, DSCAM, DSEL, DSG1, DSG4, DUSP12, DUSP22, ECM2, EFCAB6, EFHC2, EHMT1, ELAPOR2, ELFN2, ELOVL2, EML6, EN1, EPHA3, EPHA7, EPPIN, EPS8L3, ERBB4, ERCC1, ESF1, ESX1, EVA1B, EXTL1, EYS, F11, F13A1, F9, FAM135B, FAM13C, FAM161A, FAM171B, FAM184A, FAM47A, FAM47B, FASTKD2, FAT2, FAT4, FBP1, FBP2, FBXL13, FBXL17, FBXO27, FCRL3, FDCSP, FDPS, FER1L6, FERD3L, FGD2, FGF12, FGF3, FHAD1, FITM1, FKBP1A, FLG, FLG2, FLNC, FLT1, FMN1, FMN2, FMO1, FMO3, FMO4, FOCAD, FOXD4L5, FOXO4, FRAS1, FREM1, FRG2, FRZB, FSIP2, FSTL5, FUNDC2, FUT5, FYN, GAB4, GABRA1, GABRB2, GAK, GAN, GARIN4, GAS2L1, GBGT1, GCDH, GDF7, GDPD1, GGCX, GIMAP1, GIMAP6, GJA4, GK2, GLI1, GNL1, GOLGA5, GPR137B, GPR149, GPR153, GRAMD1B, GRIN2B, GRM2, GTF3A, GTPBP1, GZF1, H1-5, H2AC1, HACE1, HAND2, HCCS, HCN1, HECW2, HEPHL1, HIVEP2, HLA-DRA, HLCS, HMCN1, HNRNPA1, HOXA1, HOXB7, HSPA1L, HTR6, HUWE1, HVCN1, HYDIN, IBSP, IFIT2, IFNL1, IL17RD, IL1RAPL1, IL2RB, IL37, IMPG1, IMPG2, INSL3, INVS, IQCF3, IQGAP3, IRAK3, IRF8, IRGC, IRX6, ITGAD, ITGB8, ITK, JARID2, JTB, KCNH4, KCNQ1, KCNQ2, KCNQ4, KCNT2, KCNV1, KDR, KIF18A, KIF7, KIR3DL1, KLHL10, KLRD1, KRT3, KRT34, KRT5, KRT6A, KRT7, KRTAP27-1, KY, L3MBTL4, LACC1, LAIR1, LALBA, LAMC3, LCE2D, LCE3E, LCN1, LCP1, LDOC1, LETM2, LGALS9, LGSN, LHX8, LIN7A, LNPEP, LPCAT1, LRFN5, LRIT2, LRP1, LRP12, LRP1B, LRRC32, LRRC43, LRRC4C, LRRCC1, LURAP1L, LUZP1, LY6K, MACC1, MAEL, MAFB, MAGEB2, MAMDC2, MAN1A1, MAP3K4, MAP4K1, MAPK8IP3, MC3R, MCTP2, MEP1B, MET, METTL2A, MGAM, MGAT5, MKI67, MKRN3, MLH3, MMAA, MMP16, MMS22L, MORC1, MPP4, MRPL36, MRPL39, MRPL9, MRPS27, MS4A1, MTCL3, MTF1, MTMR4, MUC16, MUC17, MX1, MYCT1, MYH1, MYH4, MYH6, MYH7, MYH9, MYO16, MYO1A, MYO7A, MYOM1, MYOM2, MYT1L, NAALADL2, NADK2, NALF1, NBPF4, NCAM2, NCF1, NCSTN, NDUFB3, NEDD4L, NEFM, NEGR1, NEU2, NFE2L3, NFU1, NHS, NIN, NINL, NIPAL1, NIPAL3, NLRC5, NLRP12, NLRP14, NLRP3, NLRP5, NLRP8, NOL10, NOP58, NPAP1, NPC1L1, NPPA, NPTN, NPY2R, NR1H2, NTRK1, NUGGC, NUP188, NUP85, NWD1, NYNRIN, ODAD2, ODAD3, ODF4, OGDHL, OGT, OIT3, OLFML2A, OMD, OPRD1, OPRK1, OR10G8, OR10H2, OR10Q1, OR10R2, OR10S1, OR11H6, OR1L3, OR1S1, OR2B11, OR2B6, OR2J2, OR2L2, OR2L8, OR2M2, OR2T4, OR2T6, OR4A15, OR4K1, OR4N2, OR4N5, OR51A2, OR51M1, OR51S1, OR56A4, OR5AN1, OR5H14, OR6C70, OR6X1, OR8B12, OR8K3, OSMR, OTOP2, OTOR, P2RX3, PABPC3, PABPC5, PAGE5, PAPPA2, PCDH11X, PCDH15, PCDH18, PCDHA4, PCDHA8, PCDHB16, PCDHB5, PCDHGA5, PCDHGB2, PCDHGC3, PCED1B, PCK2, PCLO, PDE9A, PDILT, PDZD2, PDZK1IP1, PEAR1, PEG3, PELI2, PHF8, PHKA2, PHTF1, PHYKPL, PIEZO1, PIGK, PKD1L1, PKDREJ, PKHD1L1, PLAAT5, PLCB4, PLD3, PLN, PLXNA4, PNLIPRP3, PNPLA5, POLE, POLQ, POTED, PPEF2, PPP1R10, PPP4R1, PRAMEF7, PRB1, PRB3, PRKAA2, PRKAR1B, PRKDC, PROS1, PSG6, PSG7, PSMD4, PTGR2, QRICH2, QTGAL, RAB10, RAB11FIP2, RAB28, RAB3IP, RALGAPA1, RASGRF2, RASSF9, RBBP8NL, RBM22, RBM42, RBMXL3, RBP3, RGL2, RGPD3, RGPD4, RGS7BP, RHAG, RHD, RHO, RHOBTB1, RIN1, RIN3, RNASEH2A, RNF17, RNF6, RP1, RPAP1, RPE65, RPL15, RPTN, RSPO2, RXFP2, RYR3, S1PR1, SAA1, SACK1B, SAG, SAMD9, SAMD9L, SAMHD1, SASH1, SCG2, SCN10A, SCN2B, SCN3A, SCN3B, SCN8A, SCRT1, SDC1, SEMA3A, SEMA6C, SENP7, SERINC1, SERPINB3, SERPINB4, SERPINB9, SEZ6L, SEZ6L2, SGCZ, SH2B3, SH3PXD2B, SHKBP1, SIAH2, SIDT2, SIGLEC10, SIN3B, SIPA1L1, SLAMF8, SLC13A1, SLC15A1, SLC18A2, SLC1A2, SLC22A9, SLC24A3, SLC24A4, SLC25A18, SLC25A52, SLC32A1, SLC35G3, SLC36A1, SLC37A3, SLC4A1, SLC4A3, SLC67A2, SLC6A4, SLC8A3, SLC9C1, SLCO2A1, SLFN12, SLIT1, SLITRK3, SLITRK6, SMAD1, SMC3, SMPD1, SMR3B, SNAPC3, SNRNP200, SNRPE, SNX4, SORCS2, SOX3, SPAG16, SPANXD, SPATA31E1, SPATA4, SPEG, SPHKAP, SPRED2, SPTA1, ST14, ST18, ST8SIA2, STAB2, STAP2, STARD13, STK24, STRC, STT3B, STXBP5L, SULT2B1, SVEP1, SVIL, SYCE1, SYCP2L, SYK, SYNE1, SYNE2, TAAR2, TAS2R42, TASL, TASOR2, TBC1D15, TCHP, TCP11L2, TDRD10, TDRD5, TECRL, TECTA, TENM1, TENM2, TENM3, TESPA1, TEX11, TEX15, TGFB1, TGM7, THSD4, TIGD4, TINAG, TKTL2, TLN1, TLR3, TLR4, TMC6, TMC7, TMEM168, TMEM200C, TMEM202, TMEM71, TNR, TPR, TRAFD1, TRIM22, TRIM29, TRIM32, TRIM49, TRIM50, TRIOBP, TRIP6, TRMT10C, TRMT13, TRMT1L, TRPC3, TRPM4, TRPM8, TRPV3, TRPV5, TSFM, TSHZ2, TSHZ3, TTC21B, TTC7B, TTC8, TTF1, TTLL4, TTLL8, TTN, TULP4, UBA3, UBL7, UBQLNL, UCP1, UNC93A, UPF1, USH2A, USP17L2, USP29, USP31, USP54, VANGL2, VASP, VN1R2, VRTN, WBP1, WDR27, WDR43, WDR49, WHAMM, WNK3, WNT10B, WNT11, WWC3, XAB2, XDH, ZBED4, ZBTB11, ZBTB3, ZCCHC2, ZCWPW2, ZDHHC18, ZDHHC8, ZFHX3, ZFP42, ZFYVE26, ZIM2, ZMAT1, ZMYM4, ZNF146, ZNF148, ZNF174, ZNF234, ZNF256, ZNF276, ZNF28, ZNF331, ZNF335, ZNF354B, ZNF366, ZNF385D, ZNF442, ZNF479, ZNF485, ZNF521, ZNF536, ZNF543, ZNF546, ZNF560, ZNF577, ZNF608, ZNF616, ZNF626, ZNF628, ZNF644, ZNF646, ZNF649, ZNF677, ZNF681, ZNF70, ZNF708, ZNF71, ZNF804B, ZNF808, ZNF84, ZNFX1, ZNRF2, ZNRF3, ZP1, ZSCAN29, ZSWIM5, ZZEF1

Column: Table_6.xlsx-Drivers-not-HR-HLA-A-B-only-Gene; Table_6.xlsx-Drivers-not-HR-TCGA-Gene; Table_1.xlsx-Drivers-not-HR-Gene
Caption: when using all HLA haplotypes from patients taken from the TCGA dataset (46), respectively (**Supplementary Table 6**)  Click here for additional data file
Genes (165): ABCB1, ABTB3, ACADS, ACVR2A, AKT1, ALK, APC, ARF4, ARHGAP35, ARID1A, ARID1B, ARID2, ASXL1, ATM, ATRX, BAP1, BCOR, BRAF, CAPRIN2, CASP8, CCAR1, CDH1, CDK12, CDKN1A, CDKN2A, CHD4, CHD8, CIC, COL4A2, COL5A2, CREBBP, CSMD3, CTCF, CTNNB1, DCLK1, DDX3X, DKK2, DNMT3A, EGFR, ELF3, EP300, ERBB2, ERBB3, EZH2, FAM8A1, FAT1, FBXW7, FGFR2, FLT3, FUBP1, GATA3, GNAS, GRID1, GRM5, GRXCR1, HGF, HLA-A, HRAS, IDH1, IDH2, INTS7, JAKMIP2, KANSL1, KCND3, KCNQ5, KDM6A, KEAP1, KMT2B, KMT2C, KMT2D, KRAS, KRT15, KRTAP4-11, LARP4B, LHFPL1, LSM11, LUM, LZTR1, MAGI2, MAP2K1, MAP2K4, MAP3K1, MAPK1, MAX, MB21D2, MBOAT2, MED12, MEN1, METTL14, MFAP5, MFGE8, MS4A8, MTOR, MYC, MYCN, MYD88, MYF5, MYH2, MYO6, NCOR1, NF1, NF2, NFE2L2, NOTCH1, NOTCH2, NRAS, NSD1, NSMCE1, OR5I1, PBRM1, PDE7B, PGM5, PIK3CA, PIK3R1, PLK2, PPP2R1A, PPP6C, PRKCI, PTEN, PTN, PTPN11, RAC1, RASA1, RB1, RERE, RHOA, RIT1, RNF43, RPL22, RRAS2, RUNX1, SETD2, SF3B1, SMAD2, SMAD4, SMARCA4, SMARCB1, SOX17, SPOP, STAG2, STK11, SULT1C4, TAF1, TBX18, TBX3, TCF12, TET2, TGFBR2, THRAP3, TP53, TRIM23, TRIM48, TRIP12, TUSC3, UBQLN2, USP28, VHL, WT1, XYLT1, ZC3H13, ZC3H18, ZFP36L2, ZNF117, ZNF799, ZNF844

Column: Table_6.xlsx-HR_Drivers-HLA-A-B-only-Gene; Table_6.xlsx-HR_Drivers-TCGA-Gene; Table_1.xlsx-HR_Drivers-Gene
Caption: when using all HLA haplotypes from patients taken from the TCGA dataset (46), respectively (**Supplementary Table 6**)  Click here for additional data file
Genes (10): AKT1, BRAF, ERBB2, FBXW7, IDH1, KRAS, NRAS, PIK3CA, PTEN, TP53

Column: Table_6.xlsx-Resistance-not-HR-HLA-A-B-only-Gene; Table_6.xlsx-Resistance-not-HR-TCGA-Gene; Table_1.xlsx-Resistance-not-HR-Gene
Caption: when using all HLA haplotypes from patients taken from the TCGA dataset (46), respectively (**Supplementary Table 6**)  Click here for additional data file
Genes (18): ABL1, ALK, AR, BRAF, BTK, CTNNB1, EGFR, ESR1, FLT3, KIT, MAP2K1, MAP2K2, MET, MTOR, NRAS, PIK3CA, PTEN, SMO

Column: Table_6.xlsx-HR_Resistance-HLA-A-B-only-Gene; Table_6.xlsx-HR_Resistance-TCGA-Gene; Table_1.xlsx-HR_Resistance-Gene
Caption: when using all HLA haplotypes from patients taken from the TCGA dataset (46), respectively (**Supplementary Table 6**)  Click here for additional data file
Genes (6): ABL1, BTK, EGFR, ESR1, KIT, PDGFRA

Column: Table_1.xlsx-Germline_SNPs-Gene
Caption: was not provided in COSMIC and non-missense mutations. Overall, we obtained 226 resistance mutations (**Supplementary Table 1**)  Click here for additional data file
Genes (510): A1CF, A2ML1, AADACL3, AADAT, AAK1, AANAT, AASDH, AASS, ABAT, ABCA10, ABCA13, ABCA3, ABCA4, ABCA6, ABCA7, ABCA8, ABCA9, ABCB11, ABCB4, ABCB5, ABCB9, ABCC1, ABCC10, ABCC11, ABCC2, ABCC3, ABCC5, ABCC6, ABCC8, ABCC9, ABCF3, ABCG1, ABCG8, ABHD10, ABHD11, ABHD12, ABHD14B, ABHD5, ABI1, ABI3BP, ABL2, ABLIM1, ABLIM2, ABLIM3, ACAD10, ACADM, ACADSB, ACADVL, ACAN, ACBD4, ACCS, ACE, ACHE, ACLY, ACOT11, ACOX1, ACOX2, ACOX3, ACOXL, ACP1, ACP5, ACR, ACRBP, ACRV1, ACSBG2, ACSF3, ACSL1, ACSL3, ACSL5, ACSL6, ACSM2A, ACSM2B, ACSM3, ACSS1, ACSS2, ACSS3, ACTG2, ACTN1, ACTN2, ACVR1, ACVR1B, ACVR1C, ACY1, ADAM11, ADAM12, ADAM15, ADAM18, ADAM2, ADAM22, ADAM23, ADAM28, ADAM29, ADAM30, ADAM33, ADAM8, ADAMTS10, ADAMTS13, ADAMTS14, ADAMTS16, ADAMTS19, ADAMTS2, ADAMTS3, ADAMTS7, ADAMTS9, ADAMTSL1, ADAMTSL3, ADAMTSL4, ADARB1, ADAT1, ADCK1, ADCK5, ADCY4, ADCY6, ADCY7, ADCY9, ADCYAP1R1, ADD1, ADD2, ADD3, ADGB, ADH6, ADH7, ADIPOQ, ADK, ADNP, ADNP2, ADPRH, ADPRHL1, ADRA1A, ADRA1D, ADSS1, AEN, AFAP1L1, AFAP1L2, AFF1, AFF3, AFP, AFTPH, AGAP1, AGBL2, AGBL5, AGER, AGFG2, AGGF1, AGL, AGMO, AGPAT3, AGRN, AGXT2, AHCTF1, AHI1, AHNAK, AHNAK2, AHSA1, AIFM2, AIFM3, AIMP2, AIPL1, AJAP1, AK3, AKAP1, AKAP11, AKAP12, AKAP13, AKAP6, AKAP8, AKAP9, AKIP1, AKNA, AKR1A1, AKR1C2, AKR1C4, AKR1D1, AKT1S1, AKT2, AKT3, ALAD, ALAS1, ALB, ALDH16A1, ALDH18A1, ALDH1A3, ALDH1L1, ALDH3A1, ALDH3A2, ALDH4A1, ALDH5A1, ALDH8A1, ALDOA, ALDOC, ALG3, ALG9, ALKBH2, ALKBH3, ALOX15, ALOX15B, ALOX5, ALOXE3, ALPG, ALPK1, ALPK2, ALS2, ALS2CL, AMACR, AMBRA1, AMH, AMPD3, AMPH, AMT, AMZ2, ANGPT1, ANGPTL4, ANK1, ANK2, ANK3, ANKAR, ANKFN1, ANKFY1, ANKK1, ANKLE2, ANKMY1, ANKRA2, ANKRD11, ANKRD12, ANKRD13D, ANKRD24, ANKRD26, ANKRD28, ANKRD29, ANKRD30A, ANKRD34B, ANKRD36, ANKRD42, ANKRD50, ANKRD6, ANKRD65, ANKS1B, ANKS3, ANKS6, ANKZF1, ANO1, ANO10, ANO2, ANO6, ANO7, ANPEP, ANTXR1, ANTXR2, ANXA11, ANXA2, ANXA2R, ANXA9, AP1B1, AP1M1, AP1S1, AP1S3, AP3D1, AP4B1, AP4M1, AP4S1, AP5S1, APAF1, APBA3, APBB1, APBB2, APBB3, APC, APC2, APCDD1, APEX1, APH1B, APLP2, APOB, APOBEC3A, APOBEC3B, APOBEC3G, APOBEC3H, APOBR, APOC2, APOL1, APOL2, APOL3, APP, APRT, APTX, ARAP1, ARAP3, ARFGAP3, ARFIP2, ARHGAP10, ARHGAP11A, ARHGAP12, ARHGAP20, ARHGAP21, ARHGAP25, ARHGAP26, ARHGAP29, ARHGAP33, ARHGAP5, ARHGAP9, ARHGDIA, ARHGEF1, ARHGEF10, ARHGEF10L, ARHGEF17, ARHGEF26, ARHGEF28, ARHGEF3, ARHGEF4, ARHGEF40, ARID1B, ARID2, ARID4B, ARL14EP, ARL6IP4, ARMC6, ARMC8, ARPC1B, ARPP21, ARRB1, ARRB2, ARRDC2, ARRDC5, ARSA, ARSB, ART3, ARV1, ASAH1, ASAP3, ASB10, ASB5, ASCC1, ASGR1, ASGR2, ASH1L, ASIC1, ASIC3, ASL, ASNS, ASPA, ASPG, ASPH, ASPM, ASPSCR1, ASS1, ASTN1, ASTN2, ASXL3, ATAD2, ATAD3A, ATAD3B, ATF2, ATF3, ATF6, ATF6B, ATF7, ATF7IP, ATF7IP2, ATG13, ATG2B, ATG4B, ATG4C, ATG7, ATM, ATN1, ATP10B, ATP11A, ATP13A2, ATP13A4, ATP13A5, ATP1A4, ATP2A3, ATP2B1, ATP2B2, ATP2B4, ATP2C1, ATP4A, ATP5F1A, ATP5IF1, ATP5PD, ATP5PF, ATP6V0A1, ATP6V0A4, ATP6V1C2, ATP6V1H, ATP7B, ATP8B4, ATRN, ATXN10, ATXN2, ATXN2L, ATXN3, ATXN7, ATXN7L1, AURKA, AUTS2, AVPR1B, AXDND1, AXIN1, AXL, B3GALNT1, B3GNT7, B3GNT8, B4GALNT3, B4GALT6, B9D1, BABAM1, BACE2, BACH1, BACH2, BAD, BAG6, BAIAP3, BAK1, BANK1, BANP, BARD1, BAZ2A, BAZ2B, BBOX1, BBS1, BBS12, BBS2, BBS7, BBS9, BBX, BCAM, BCAN, BCAP29, BCAR1, BCAR3, BCAS3, BCAS4, BCCIP, BCKDHA, BCKDHB, BCL2L1, BCL2L11, BCL2L12, BCL2L14, BCL6, BCL9L, BCLAF1, BCO2, BCS1L, BDH1, BDKRB2, BDNF, BEST2, BET1L, BICD2, BID, BIN1, BIRC6, BIRC7, BLCAP, BLM, BLNK, BLOC1S5, BMAL1, BMAL2, BMF, BMP1, BMP2K, BMP7, BMPER, BMPR1B, BNIP1, BNIPL, BOC, BOD1L1, BOLA3, BPIFB1, BPIFB2, BPIFB4, BPTF, BRCA1, BRD1, BRD2, BRD4, BRD8, BRDT, BRF1, BRI3BP, BRMS1L, BRPF1, BRSK2, BRWD1, BSCL2, BSDC1, BSG, BSN, BTBD7, BTG3, BTN2A1, BTN2A2, BTN3A1, BTN3A3, BTNL3, BTNL8, BUB3, BZW2, C10orf71, CSTPP1, FLACC1, IFTAP, LMTK1, POPDC1, TMEM273, TOP6BL

Column: Table_1.xlsx-Random-Gene
Caption: was not provided in COSMIC and non-missense mutations. Overall, we obtained 226 resistance mutations (**Supplementary Table 1**)  Click here for additional data file
Genes (1485): A2M, A2ML1, AAK1, AARS2, AASDHPPT, ABCA10, ABCA8, ABCA9, ABCB1, ABCC3, ABCC5, ABCC8, ABHD1, ABI2, ABL1, ABLIM3, ACAD11, ACE, ACKR2, ACOT12, ACOXL, ACSL1, ACSS3, ACTB, ADAM17, ADAM19, ADAM32, ADAMTS10, ADAMTS12, ADAMTS9, ADCY3, ADORA2A, ADPRH, ADRB2, AFF4, AFG2B, AFP, AGAP4, AGBL5, AHDC1, AIG1, AIRE, AKAP10, AKAP12, AKAP17A, AKAP6, ALDH1A3, ALDH3A2, ALDOC, ALG6, ALMS1, AMD1, AMDHD2, AMELY, AMZ1, ANAPC1, ANAPC4, ANGPT4, ANKLE2, ANKRD13B, ANKRD13D, ANKRD18B, ANKRD30A, ANKRD30B, ANKRD36, ANKRD37, ANKRD39, ANKRD50, ANKRD65, ANLN, ANO1, ANXA4, AP4M1, AP5B1, APMAP, APOA1, APOB, APOBEC3C, APOO, AQR, AREG, ARHGAP11B, ARHGAP21, ARHGAP28, ARHGAP39, ARHGEF35, ARHGEF39, ARHGEF40, ARIH1, ARL5C, ARL6IP5, ARMC12, ARMC7, ARMH1, ARSK, ASB10, ASCC3, ASCL3, ASNSD1, ASPHD1, ASTE1, ASXL2, ATF1, ATG2A, ATG2B, ATM, ATOSA, ATOSB, ATP10A, ATP10B, ATP11B, ATP2B2, ATP6AP2, ATP6V0D2, ATP6V1E2, ATP7A, ATP8A2, ATP8B1, ATP8B4, ATP9B, AUNIP, AUP1, B3GAT3, B3GNT2, B3GNT5, B4GALNT2, BAG3, BAHD1, BAK1, BAP1, BAZ2A, BAZ2B, BCAS1, BCHE, BCL2L10, BCORL1, BDKRB1, BECN1, BEND3, BIN2, BIRC6, BLM, BLTP2, BMP5, BMPR1A, BOP1, BPTF, BRCA2, BRD3, BRD8, BROX, BRWD3, BTBD18, BTBD19, BTBD3, BTF3L4, BTG2, BUB1, C11orf16, C17orf107, C18orf54, C18orf63, C19orf47, C1QA, C1QTNF9, C1orf116, C2, C2CD2, C3AR1, C4BPA, C5orf22, C6orf141, C8orf48, CA5B, CAAP1, CABP2, CACNA1I, CACNA2D1, CACNA2D4, CALHM2, CAMKK1, CAMSAP1, CAPN13, CAPN14, CAPRIN2, CARD6, CARNS1, CASP8, CCDC121, CCDC125, CCDC138, CCDC141, CCDC146, CCDC157, CCDC170, CCDC171, CCDC27, CCDC39, CCDC63, CCDC91, CCL24, CCL26, CCNA2, CCNB3, CCND1, CCNK, CCNL1, CCSER2, CCZ1B, CD177, CD37, CD40, CD72, CD80, CDC20, CDC37L1, CDC40, CDC6, CDCA5, CDH1, CDH12, CDH20, CDH22, CDK19, CDK2, CDK3, CDKL2, CDX2, CEACAM21, CEACAM3, CEACAM5, CEACAM7, CELA3A, CENPI, CENPT, CEP128, CEP15, CEP290, CEP68, CEP70, CEP72, CFAP91, CFTR, CGN, CHAT, CHD2, CHRFAM7A, CHRM1, CHRM5, CHRNG, CHST9, CILP, CIMIP2C, CKMT1A, CLASRP, CLCN1, CLEC18C, CLEC4D, CLEC5A, CLIC6, CLPX, CMTR1, CNPPD1, CNTLN, CNTN6, CNTNAP3, CNTNAP3B, COA1, COG3, COG8, COL12A1, COL18A1, COL1A1, COL20A1, COL21A1, COL26A1, COL3A1, COL4A4, COL6A5, COL6A6, COL9A2, COLEC12, COPS6, COPS7B, COQ10B, CORO6, COX18, COX6C, CPAP, CPB1, CPB2, CPLANE1, CPNE3, CPSF6, CR1, CRELD1, CRTC2, CSF2RB, CSGALNACT2, CSH1, CSMD1, CSNK1G1, CSTF2, CSTL1, CT47A1, CT47A10, CT47A5, CTC1, CTDSPL2, CTNND2, CTSW, CTTNBP2, CUL1, CUL5, CUL9, CWC22, CXCL6, CXCR6, CYB5D2, CYB5R2, CYC1, CYP27C1, CYP2A6, CYP2E1, CYP4A11, CYP4A22, CYTH4, CYTIP, DAB1, DAGLA, DAZ4, DCAF16, DCLK1, DDAH2, DDX10, DDX46, DDX60L, DEFA1B, DENND10, DENND4B, DGAT1, DGKE, DGKI, DHRS7B, DHTKD1, DHX38, DIRAS3, DISP1, DIXDC1, DLX1, DLX2, DMC1, DMRT2, DMRTA2, DMXL1, DNAH1, DNAH14, DNAH6, DNAH8, DNAI4, DNAJC14, DNHD1, DOCK10, DOK2, DPEP2, DPF2, DPM1, DQX1, DRC10, DRP2, DSG2, DST, DUSP11, DUSP18, DUSP8, DVL1, DVL3, DYNLT3, DYNLT4, E2F7, EAF1, EBF3, EBF4, EBPL, ECEL1, ECHDC3, EDIL3, EEA1, EEIG1, EEPD1, EFEMP2, EFHB, EHBP1L1, EHD3, EIF2AK4, EIF2B5, EIF2S1, EIF3A, EIF3J, EIF4E3, ELFN1, ELL2, ELMOD1, EML5, ENKUR, ENPP5, ENTPD3, EPB41L3, EPB41L4A, EPHB6, EPS15, EPS8L2, ERBB3, ERCC2, ERCC6L, ERGIC1, ESRRB, ESYT3, ETF1, EXO5, EXOC3, EXOC3L2, EZH1, F11, F8, FADS3, FAHD2A, FAM117A, FAM120B, FAM131B, FAM151A, FAM186A, FAM227A, FAM53B, FAM90A1, FAR1, FAT1, FBN2, FBRSL1, FBXL18, FBXL22, FBXO10, FBXO8, FCHSD1, FER, FERMT1, FETUB, FEZF2, FGD6, FHIP1A, FHIP2B, FHOD3, FLRT2, FLT3, FMN1, FNIP2, FOCAD, FOSL1, FOXN1, FRA10AC1, FREM1, FRG2C, FRMPD1, FTSJ3, FYCO1, FZD10, GABARAPL1, GABBR1, GABPB2, GABRA6, GABRP, GAL3ST1, GAL3ST3, GALNT13, GALNT15, GALNT6, GALNT7, GALNTL5, GALNTL6, GAPVD1, GARIN2, GARNL3, GATA6, GATAD2A, GATM, GCC2, GCGR, GCNT3, GDF1, GFRA3, GGTLC2, GIN1, GIPR, GJD3, GLDN, GLI2, GLI3, GLI4, GLIPR1, GLIS2, GLS, GLS2, GLYATL3, GNAI1, GNAS, GNB1, GNB1L, GNPTAB, GOLGA1, GOLGA3, GP6, GPALPP1, GPAT2, GPBP1L1, GPHA2, GPN2, GPR12, GPR141, GPR146, GPR55, GPRIN2, GPX6, GRAMD1C, GREB1L, GRHPR, GRIA4, GRIN2C, GRM3, GSDMA, GSTA5, GSTT2, GTF2H2C, GTF3C4, GTPBP6, GUCA1A, GUCY1A2, GUCY1B1, GXYLT2, H2AB1, H2AC17, H3C4, H4C15, HACE1, HAGH, HAGHL, HAVCR2, HCAR1, HCFC1, HCLS1, HEATR5A, HEATR5B, HECTD1, HECW1, HELB, HELLS, HERC1, HHIP, HIVEP1, HIVEP2, HK2, HKDC1, HMOX1, HNF1A, HORMAD2, HOXB6, HOXD12, HPS5, HSD17B6, HSF2BP, HSP90AA1, HSPA1L, HSPB1, HSPB2, HUWE1, HYPK, IBTK, ICOSLG, IDO1, IFNAR1, IFNAR2, IFNGR1, IFT140, IGF1R, IGF2, IGF2R, IGFBP2, IGSF22, IKZF5, IL10RA, IL12A, IL15, IL18R1, IL1B, IL1R1, IL1R2, IL1RAPL1, IL20, IL23R, IL36G, IL7R, INHBA, INO80, INO80B, INO80E, INS-IGF2, INTS8, IPO5, IQSEC3, IRF1, ITGAX, ITGB2, ITGB6, ITPKB, ITPR3, IWS1, JAK2, JOSD1, KANK4, KATNA1, KCNH8, KCNJ14, KCNJ2, KCNJ6, KCNK4, KCTD16, KCTD18, KCTD5, KDM2A, KDM5A, KDM5C, KDM6A, KEL, KIAA0825, KIF20A, KIF20B, KIF24, KIF3C, KIF5A, KIF6, KIFC2, KIR2DS4, KLF3, KLHL24, KLHL31, KLHL42, KMT2C, KNTC1, KPNA2, KRI1, KRR1, KY, L3MBTL4, LAMA5, LAMB4, LAMC3, LARS2, LATS1, LATS2, LCA5L, LCE1E, LCN10, LCN2, LEMD2, LGI1, LIMD1, LIPG, LIPI, LIPJ, LMNB1, LMOD3, LOC102724197, LOXL3, LPA, LPGAT1, LPIN2, LRAT, LRFN5, LRIG1, LRP1, LRP5, LRRC1, LRRC18, LRRC2, LRRC28, LRRC37A, LRRC37A2, LRRC57, LRRK1, LRRK2, LSM14B, LTBP1, LTN1, LTO1, LY6G6D, LY6G6F, LYSMD4, LYZL4, LZTS1, LZTS3, M1AP, MACIR, MACROD2, MACROH2A2, MAD2L1, MAF1, MAGEB17, MAGEB18, MAGED4B, MAGI2, MAML3, MAP3K2, MAP3K3, MAP3K4, MAP9, MAPRE3, MARK1, MAU2, MAVS, MBD6, MBLAC1, MBOAT1, MBTD1, MBTPS2, MCF2L2, MDFI, MDGA1, MED1, MED20, MEFV, MEGF11, MEIS1, MEP1B, MFN1, MFSD2B, MFSD6, MGAM, MGAT4C, MIA3, MICAL2, MIEN1, MIOS, MIPEP, MLANA, MMEL1, MMP11, MMP23B, MMP26, MOB1A, MOCS1, MOGS, MORC2, MPP7, MRAP, MRGPRX3, MROH1, MROH6, MROH7, MRPL19, MRPL2, MRPL21, MRPL28, MRPL3, MRPL9, MS4A15, MS4A5, MSANTD4, MSL2, MTAP, MTMR10, MTMR12, MTMR7, MTPAP, MUC5B, MX2, MXRA5, MXRA8, MYCBPAP, MYCT1, MYH13, MYH3, MYH9, MYLK4, MYO18A, MYO18B, MYO5C, MYO6, MYO7B, MYO9A, MYRIP, MYT1, MYT1L, N4BP2, NAA15, NAA16, NAALADL1, NABP1, NABP2, NACA, NAP1L4, NAV3, NBEA, NCKAP1L, NDUFS8, NEIL3, NEURL1B, NEUROD1, NHLRC4, NIPAL2, NKPD1, NKX6-2, NLGN1, NLRP11, NLRP4, NME8, NOAZFP, NOC3L, NOL6, NOP56, NOP58, NOTUM, NPAS4, NPB, NPLOC4, NPRL2, NPY2R, NPY5R, NR0B1, NR2C1, NR2C2, NR5A1, NRBP2, NRIP1, NSUN7, NTMT1, NTN1, NUCB1, NUCB2, NUDT13, NUDT6, NUMA1, NUP205, NUP214, NUP37, NUP54, NUP85, NUTM2D, NXPE1, NXPE2, NXPH3, NYX, OBP2A, OCA2, OLFML1, OMA1, OPN5, OR11A1, OR4N2, ORAI3, ORC6, OSBP2, OSBPL7, OSGEPL1, OSGIN2, OTOF, OTOG, OTOP2, OTUD7B, OXA1L, OXGR1, P2RX7, PAFAH2, PAGE4, PALLD, PANK4, PAQR3, PAQR8, PARP1, PARP6, PAX9, PBX4, PCDH17, PCDH18, PCGF3, PCMTD1, PCSK7, PCYOX1, PCYOX1L, PDCD5, PDE10A, PDE11A, PDGFRL, PDLIM2, PDPR, PDS5B, PDSS2, PDZD2, PDZRN3, PER1, PEX6, PFAS, PFDN4, PGAP1, PGK1, PHC1, PHEX, PHF1, PHIP, PHLPP1, PHLPP2, PHRF1, PHYHD1, PI4K2B, PIGS, PIK3C2B, PINX1, PITX3, PJA2, PKD1L2, PLA2G15, PLAAT4, PLCB2, PLCL1, PLEKHA2, PLEKHG1, PLEKHH3, PLEKHM1, PLEKHO1, PLP2, PLSCR1, PLXND1, PMEPA1, PMPCA, PNLIPRP1, PNLIPRP2, PNMT, PNN, PNRC2, POF1B, POGLUT1, POLB, POLI, POLR2M, POMGNT2, POPDC2, POTEG, POTEM, POU2AF1, POU3F4, PP2D1, PPARGC1A, PPFIA4, PPIA, PPIH, PPM1G, PPP1R16A, PPP1R37, PPP1R8, PPP2R2B, PPP2R5B, PRAM1, PRDM13, PRDM15, PRDM5, PREB, PREX1, PRICKLE4, PRIMPOL, PRKAG3, PRKG2, PRLHR, PRR14, PRR14L, PRR16, PRR19, PRRC1, PRRC2B, PRRT3, PRSS22, PSD4, PSG2, PSG9, PSMA6, PSMA7, PSMD7, PSMD9, PTCD2, PTGR3, PTH, PTN, PTPN21, PTRH1, PTTG1IP, PXDNL, PYGO1, QPRT, RAB1B, RAB3GAP2, RAB8B, RAC2, RAD18, RAD21L1, RAD50, RAD52, RAD54L2, RAF1, RANBP2, RAPGEFL1, RARRES2, RASA2, RASGRF2, RAVER2, RAX, RBM4B, RBM7, RBMS2, RBMY1D, RBMY1F, RBP2, RCBTB1, RCE1, RDH12, REEP5, RELB, RELCH, REN, RESF1, RGPD3, RGPD5, RGPD8, RGS17, RHAG, RHBDD3, RICTOR, RIMKLB, RIN1, RIPK1, RIPK4, RMDN3, RNASEH1, RNF125, RNF141, RNF144A, RNF175, RNF220, RNF222, RNF34, RNF43, ROBO2, RPAP1, RPL21, RPL29, RPL37A, RPRD1A, RPS23, RPS26, RPS7, RRP8, RSAD1, RSPH10B2, RSPH3, RTTN, RUFY4, S100A3, S100A6, SAA2, SAAL1, SACK1G, SACK1H, SALL4, SAMSN1, SCG3, SCN4B, SCPEP1, SCUBE3, SDF4, SDHA, SDK1, SDK2, SEL1L2, SEMA3A, SEMA4C, SEMA6A, SEPSECS, SERAC1, SERINC4, SERPINB11, SERPINB3, SERPIND1, SESTD1, SETD1A, SETD5, SETD7, SETX, SFTPA2, SH2B1, SH3RF1, SH3TC2, SHANK2, SHARPIN, SHQ1, SIDT1, SIM1, SIRPD, SIX5, SKIC2, SLC16A10, SLC16A14, SLC16A8, SLC22A10, SLC22A11, SLC22A24, SLC22A3, SLC22A9, SLC24A1, SLC25A12, SLC25A18, SLC25A25, SLC25A46, SLC25A51, SLC27A3, SLC29A2, SLC2A1, SLC30A10, SLC35B2, SLC35E4, SLC37A1, SLC38A12, SLC38A5, SLC47A1, SLC52A3, SLC5A6, SLC6A1, SLC6A11, SLC6A16, SLC6A19, SLC6A4, SLC7A11, SLC7A13, SLC7A4, SLC8B1, SLC9A1, SLCO2A1, SLCO4A1, SLFN12, SLFN13, SLFN5, SLIT2, SLITRK3, SLU7, SMAD4, SMAD6, SMAD9, SMARCD2, SMCHD1, SMIM14, SMIM21, SMPD3, SMTN, SNAP25, SNAPC3, SNAPC5, SNCAIP, SNRNP27, SNRPD3, SNTG1, SNTG2, SNW1, SNX2, SNX25, SOCS6, SOX10, SOX13, SOX7, SP140, SPATS1, SPDYE3, SPEF2, SPIC, SPOCK1, SPRN, SPRR2E, SPRY2, SPRYD4, SPTB, SPTBN2, SPTBN4, SRBD1, SRCAP, SRRM1, SSTR2, SSX2, SSX4, ST6GALNAC6, STAC2, STAG1, STARD3NL, STARD4, STARD6, STK10, STK33, STOX2, STRADA, STRC, STXBP5L, SUB1, SUGP1, SUPT4H1, SUPT6H, SV2A, SVIL, SYCP2, SYNE3, SYT5, TAB2, TAB3, TACC1, TACC2, TACC3, TAF4B, TAF6L, TAF7L, TAF8, TALDO1, TAMM41, TAOK2, TAPT1, TARS3, TAS1R3, TAS2R38, TBC1D10C, TBC1D20, TBC1D28, TBC1D3G, TBC1D4, TBCC, TBKBP1, TBL1XR1, TBX6, TCAIM, TCIRG1, TDRD1, TDRP, TEK, TELO2, TENM3, TEP1, TERF2, TESK2, TF, TFDP2, TGIF2LX, TGIF2LY, THEM5, THG1L, THNSL1, THOC1, TIAM2, TIFA, TIGD7, TIMELESS, TIMM10B, TIMM23, TIMMDC1, TIPIN, TLN1, TLN2, TLR1, TLR3, TLR5, TLR6, TMEM140, TMEM144, TMEM150B, TMEM150C, TMEM156, TMEM161B, TMEM168, TMEM175, TMEM184A, TMEM230, TMEM247, TMEM39A, TMEM63A, TMEM63B, TMEM67, TMF1, TMIGD1, TMPRSS12, TMPRSS15, TMT1A, TMTC2, TMTC3, TNFRSF14, TNKS, TNRC18, TOPORS, TP53BP2, TP53TG3B, TPCN1, TPH1, TPP1, TPRX1, TPSG1, TRABD2A, TRAF4, TRAK2, TRAPPC10, TRAPPC12, TRAPPC2, TRAPPC8, TRIB3, TRIM21, TRIM38, TRIM59, TRIM68, TRIO, TRIOBP, TRIP12, TRMT61B, TRNT1, TRPM2, TRPV5, TSLIG3A, TSNAXIP1, TSPAN19, TSPAN32, TSPY3, TSR3, TTBK2, TTC1, TTC12, TTC31, TTC5, TTLL4, TTYH3, TUBA3C, TXLNB, TYK2, UBAP1L, UBE2L3, UBE2N, UBE3D, UCHL1, UGGT2, UHRF2, ULBP1, ULBP3, ULK1, ULK4, UNC13B, UNC13C, URI1, UROS, USH2A, USP22, USP28, USP38, USP45, USP49, USP53, USP6, UVSSA, VAC14, VASH2, VCX3B, VDAC1, VEZT, VIL1, VMA12, VPS39, VTN, VWA3B, VWCE, WASF3, WBP2, WDFY4, WDPCP, WDR17, WDR19, WDR70, WDR72, WDR75, WDR88, WDR90, WDR91, WEE1, WFDC11, WNT2, WNT9B, WRAP73, WWC3, XPO4, XRCC5, XYLT2, YIF1A, YIPF1, YIPF3, YTHDC2, YWHAQ, ZACN, ZBTB1, ZBTB25, ZBTB26, ZBTB34, ZBTB35, ZBTB46, ZBTB7C, ZC3H10, ZC3H11A, ZC3H11D, ZC3H12D, ZC3H13, ZC3H6, ZC3H8, ZCCHC24, ZCCHC4, ZCCHC7, ZDHHC11, ZDHHC22, ZFAND2A, ZFC3H1, ZFP69, ZFPL1, ZFYVE26, ZG16, ZIC4, ZKSCAN1, ZKSCAN7, ZKSCAN8, ZNF140, ZNF142, ZNF143, ZNF174, ZNF184, ZNF19, ZNF197, ZNF214, ZNF215, ZNF217, ZNF221, ZNF232, ZNF24, ZNF280C, ZNF3, ZNF324, ZNF324B, ZNF366, ZNF391, ZNF426, ZNF445, ZNF467, ZNF470, ZNF485, ZNF493, ZNF503, ZNF512B, ZNF514, ZNF516, ZNF541, ZNF544, ZNF606, ZNF609, ZNF619, ZNF646, ZNF668, ZNF678, ZNF687, ZNF7, ZNF705A, ZNF732, ZNF76, ZNF805, ZNF81, ZNF827, ZNFX1, ZNG1B, ZSCAN10, ZSCAN12, ZSCAN21, ZSCAN25, ZSCAN29, ZSCAN32, ZSWIM1, ZW10, ZYG11B

Column: Table_1.xlsx-Resistance-no-BCR-ABL1-Gene
Caption: was not provided in COSMIC and non-missense mutations. Overall, we obtained 226 resistance mutations (**Supplementary Table 1**)  Click here for additional data file
Genes (18): ALK, AR, BRAF, BTK, CTNNB1, EGFR, ESR1, FLT3, KIT, MAP2K1, MAP2K2, MET, MTOR, NRAS, PDGFRA, PIK3CA, PTEN, SMO
